Paper: PMC3777498
Gene lists read by software from the paper's tables and supplementary files (Rummagene). Names were converted to human gene symbols, whatever the organism studied; row order is not kept.

Column: cjc-31-07-335.nxml--Gene
Caption: Table 3. Genetic variations in tumor necrosis factor receptor and corresponding ligand genes and association with survival of the patients with T-cell lymphomaaGenotypeTNFRSF1ALTβRTNFRSF7TNFRSF1BTNFRSF9TNFRSF12ATNFRSF13BTNFRSF13CTNFRSF14TNFRSF17CD40TNFRSF10BTNFRSF10CTNFRSF10DTNFRSF10AFASFASLCFLAR
Genes (21): CD27 CD40 CFLAR FADD FAS FASLG TNFRSF10A TNFRSF10B TNFRSF10C TNFRSF10D TNFRSF12A TNFRSF13B TNFRSF13C TNFRSF14 TNFRSF17 TNFRSF1A TNFRSF1B TNFRSF25 TNFRSF8 TNFRSF9 TRADD

Column: cjc-31-07-335.nxml--Gone
Genes (17): CD27 CD40 CFLAR FAS FASLG TNFRSF10A TNFRSF10B TNFRSF10C TNFRSF10D TNFRSF12A TNFRSF13B TNFRSF13C TNFRSF14 TNFRSF17 TNFRSF1A TNFRSF1B TNFRSF9

Column: cjc-31-07-335.pdf-2-TNFRSF7
Genes (14): CD40 TNFRSF10A TNFRSF10B TNFRSF10C TNFRSF10D TNFRSF12A TNFRSF13B TNFRSF13C TNFRSF14 TNFRSF17 TNFRSF1B TNFRSF8 TNFRSF9 TRADD
